Gene lists read by software from the paper's tables and supplementary files (Rummagene). Names were converted to human gene symbols, whatever the organism studied; row order is not kept.

Genes (19): PON1, ADIPOR1, ENPP1, AP2A2, PCSK1, PRKAA1, HDAC9, TCF7L2, NOS3, TXNIP, BCHE, TBXT, PPARG, APOE, PARP1, GCLM, ADIPOQ, CCL11, KIF6
Column: ijerph-19-00647.nxml--Genes_Loci

Paper: PMC8775550
